Paper: PMC10806268 (part 119 of 167)
Source: Rummagene, which extracts columns of genes from supplementary tables. Genes are given as human symbols even where the study used another organism, and not in the table's order.

Column: mmc5.xlsx-h_all_v2022_1_Hs_symbols-Unnamed_495
Genes (363): AAAS, ABITRAM, ABL2, ACAT1, ACE2, ACOD1, ACOT9, ACOX1, ACTB, ACTN3, AMBP, ANGEL2, APBB1IP, APC, APOC3, AREG, ARF6, ARHGEF17, ARL2, ASAH2B, ATAD5, ATF4, ATG9B, ATP13A2, ATP13A4, ATP1A3, ATP5F1B, ATP5MF, B2M, BAX, BCAS3, BCL7B, BDH1, BID, BIRC3, BLOC1S2, BMP4, BSG, C9, CABP1, CACNA1I, CACNG4, CALY, CCR1, CD180, CD79B, CDC42, CDC6, CENPS, CHMP1A, CHRNA10, CLEC7A, COG7, CORO1C, CRCP, CROCC, CSPP1, CTDP1, CTNNBIP1, CTSS, CUL4A, CUL4B, CXCL12, CXCL3, CXCR4, CYB5R4, DBNL, DDX54, DHX9, DNAJC11, DOCK8, DOLPP1, DYNC1I1, DYRK3, EGLN1, EIF4A3, EPB41L5, ERBB2, EXOSC3, FAAP100, FCHSD2, FEM1A, FGF22, FKBPL, FOSL1, FOXO3B, FOXP1, FSCN1, FXYD3, GALR1, GATA6, GATB, GBP1, GEMIN5, GFRA1, GGT7, GHITM, GHRH, GHRHR, GIGYF2, GIP, GIPR, GLRX, GNA12, GNAI3, GNB2, GOLGA4, GOLGA8O, GP1BB, GPR161, GPR25, GPRC5B, GRIA2, GSK3B, GSTK1, GTSE1, H1-0, H2BC1, H4C9, HAS2, HDAC11, HHEX, HIRA, HMBOX1, HNF4A, HOXB8, HOXC10, HSPA5, HSPA8, HTT, HYAL3, IDO1, IFNA17, IGFBP5, IGSF9, IK, IL11, IL4I1, INPP5J, IRF1, ITGA6, JPH2, KCND3, KCNH2, KCNMB4, KIF18A, KIZ, KNTC1, KRTAP10-1, LACRT, LDLR, LEP, LRP12, LRP2, LRRTM1, LSS, MADD, MAGI3, MAP3K5, MAPK7, MATN1, MBD1, MECP2, MGAT2, MIF, MMP12, MRPL58, MRPS18C, MST1R, MSX1, MXI1, MYB, MYO5A, MYOD1, NDST4, NDUFB6, NFE2L3, NMD3, NME8, NOC2L, NODAL, NOG, NOS2, NOTCH4, NPY, NR0B2, NTN1, NTRK2, NUMBL, NUP85, OAS1, OPA1, OR2H2, OR2L5, OR52E5, OR52N4, OR5AC2, OXSR1, P2RY12, PAEP, PAG1, PAGE4, PATE4, PAX5, PAX6, PBK, PDGFA, PERP, PGC, PHEX, PIGV, PIP4K2A, PKNOX1, PKP4, PLA2G2D, PLA2G3, PLCG1, PLEC, PLEK, PLGLB1, PLK1, PNN, PNPT1, POLR2B, POMK, PPP1R15A, PPT2, PRLHR, PRPS1, PSG4, PSMC2, PSMC3, PSMD10, PSME1, PSME2, PTCH1, PTGS2, PTK7, PTPRO, RAB25, RAB26, RAB27A, RAB8B, RAC2, RAD51, RANBP6, RAP1GAP, RAPH1, RASSF2, RBFOX2, RBM20, RELA, RGCC, RGS2, RHOB, RIN3, RIPK1, RNFT1, RYK, S100A9, S100B, SARAF, SARNP, SCAF1, SCN10A, SCRIB, SERPINE1, SERTAD2, SGSM3, SGTB, SH3GL3, SHANK1, SHROOM2, SIDT2, SIN3A, SIRT7, SLC22A14, SLC23A2, SLC24A1, SLC25A16, SLC30A10, SLC35A2, SLC7A1, SMAD3, SMAD7, SMPD4, SNCA, SNCG, SNTA1, SNX21, SNX30, SOX4, SPACA1, SPANXB1, SPEF2, SPHK2, SPTBN2, SPTBN4, SRC, SRD5A3, SRMS, SRR, STAT5B, STAU2, SYN2, SYT10, SYT7, TACR1, TAF9B, TARBP1, TARM1, TBL2, TBXA2R, TBXAS1, TFIP11, TGFB2, TGFB3, THAP11, TJAP1, TJP1, TKTL1, TLR4, TLR9, TM7SF3, TMEM176B, TMEM230, TMEM63C, TNF, TNFSF10, TNFSF4, TNFSF9, TNR, TP53, TP63, TRIM41, TRIM5, TRIM67, TRIP12, TRPV1, TSKU, TSPOAP1, TUBB6, ULK1, UPF3B, VAV1, VCPIP1, VPS4A, WASF1, WIPI1, WNT4, WNT5A, WRN, XBP1, YTHDF1, ZBED3, ZBTB7B, ZC3H12A, ZDHHC6, ZIC3, ZNF354C, ZNF658, ZNF677, ZNF703

Column: mmc5.xlsx-h_all_v2022_1_Hs_symbols-Unnamed_496
Genes (371): ABI3, ACKR3, ACOD1, ADRA1B, AICDA, ALDH6A1, AMACR, AMFR, AMIGO1, ANXA1, AP2M1, APCS, APOBEC3C, AQP1, ARFGAP2, ARG2, ARHGAP32, ARHGEF2, ARID1A, ARPC2, ASTL, ATAT1, ATF1, ATG2B, ATG5, ATP13A1, ATP2C1, ATP5IF1, ATP6V0A1, ATP6V0A4, ATP6V1F, ATP8B1, BAD, BARHL1, BCAS4, BCL6, BDNF, BORA, BRAF, C1QA, C3, CACNA1C, CACNA1H, CACNG8, CACTIN, CALHM2, CAV1, CCAR2, CCDC88B, CCN3, CD36, CD81, CDC42, CDK20, CENPI, CHRNA9, CLCA2, CLSTN2, CNOT2, CNPPD1, CNTN2, COA1, COG4, COPG2, CPEB4, CPNE7, CPSF2, CSNK2B, CUL4A, CXCL5, CYFIP2, CYP27C1, CYP4F3, DAPK2, DDN, DHH, DHX38, DICER1, DLG5, DNAJA1, DNAJC2, DROSHA, DTL, EIF2AK1, EIF4G3, ELMO1, EPC2, ESPL1, EXOSC1, FAM3A, FDXR, FGF23, FGFBP1, FOXP3, FUZ, GAMT, GAS6, GBP1, GBP2, GDF15, GGT1, GHRHR, GHRL, GHSR, GIPR, GMEB2, GNAL, GNB2, GNS, GOLGA2, GOLIM4, GORASP1, GP1BA, GP5, GPM6A, GPR12, GPR37, GPS2, GRB7, GRIA3, GRIN2D, GRN, GTPBP4, H6PD, HCN1, HDAC1, HDAC2, HDAC7, HHEX, HIC1, HIPK2, HNRNPA2B1, HOOK1, HOXC11, HRK, HSP90AA1, HTRA2, HYAL2, IER3IP1, IFNA21, IFT88, IL12A, IL18RAP, IL1A, INHBA, INPP5J, IRF2, IRGM, IRS1, ISL2, ITGA10, ITGB1BP1, KANK2, KARS1, KCNB1, KCNE1, KCNH7, KCNJ1, KIF14, KLF4, KLHL15, KRT19, KRTAP10-11, LEPR, LGALS3, LHX1, LIME1, LRP1, LRP5, LRRC40, LRRTM3, LTBP4, LYN, MAGEA2, MAML1, MAN2A1, MAP1LC3B, MAPK11, MAPK9, MBP, MCU, MDM2, MEIS2, MET, METTL3, MFHAS1, MGAT3, MMP14, MOB3B, MSH2, MSX2, MVD, MYC, MYO5B, NCK2, NCOR1, NCR3, NDUFB7, NFIB, NMRK2, NOTCH1, NOTCH2, NPW, NR1H4, NTPCR, NTRK3, NUBP1, OAS3, ODAM, OR10A3, OR11H1, OR2G3, OR2H1, OR56A3, OR56B2, OR8B8, OTP, OVOL2, PAK1, PAK6, PALM, PANK3, PCBD2, PCK1, PCM1, PCSK9, PDC, PDGFA, PDGFB, PDPK1, PFKFB2, PI3, PIP4P1, PKM, PKN2, PLA2G3, PLA2G5, PLCG1, PLCG2, PLG, PLK1, PLRG1, PNOC, POLB, POLR2C, PPP1R14D, PRKCD, PRKCQ, PRKDC, PRPS2, PRSS57, PSG6, PSME2, PTEN, PTGS1, PTPN1, PTPN22, PTPRS, RAB1B, RAB31, RAC2, RAD51C, RAG1, RASIP1, RASSF3, RB1CC1, RBMY1B, RGN, RHOA, RHOD, RIT2, RNF34, RPS27L, RSBN1, RTN4R, S100A9, S100P, SAMHD1, SASH3, SDCBP, SEMA3B, SEPTIN7, SERPINA5, SERPINB9, SERPINE1, SERPINF2, SETD6, SGTA, SHH, SHROOM3, SLC10A7, SLC17A6, SLC22A13, SLC39A10, SLC6A8, SLC7A11, SLC7A2, SLITRK6, SMAD3, SMAD4, SMC1A, SMTN, SOD1, SOX9, SPANXA2, SRI, STAT1, STC1, STK39, STXBP6, SUFU, SUPT3H, SURF4, SYCN, SYNDIG1, SYVN1, TANC2, TAOK1, TARBP2, TBC1D10B, TBC1D13, TBXAS1, TDRD12, TERF1, TGFBR1, THADA, TINF2, TJP2, TK2, TLR4, TMBIM1, TMEM177, TMOD2, TNFRSF14, TNFSF9, TNNC1, TP73, TPM1, TRAPPC3, TREM2, TRIP4, TRPV4, TRRAP, TSEN34, TSPO, TTC7A, TUBG1, TWIST1, UBAC2, UBE2L3, UBE2Q1, UGDH, UPF3A, UQCRQ, USP13, VAV1, VCP, VPS28, WASL, WNT10B, WNT7A, WRAP73, WWTR1, XPNPEP3, XPR1, YES1, YWHAB, YY1, ZC3H12A, ZP4, ZSCAN5B

Column: mmc5.xlsx-h_all_v2022_1_Hs_symbols-Unnamed_497
Genes (367): AACS, ABCB1, ABL2, ACOX1, ACTC1, ACTG1, ADGRA2, ADORA2B, AGK, AKAP5, AKAP6, AMH, ANAPC11, ANO7, ANXA1, APOB, APP, APPL2, AQP2, ARHGAP22, ARHGEF5, ARID4B, ARID5B, ARRB2, ASL, ASPNAT, ASRGL1, ATOH1, ATOX1, ATP6V0B, AXIN1, BCL6, BGLAP, BLK, BMP1, BRAF, BRD7, BRSK1, C2CD3, CA14, CAB39, CACNA1G, CACNA1S, CACNG7, CALM3, CAMKK1, CAMLG, CAMSAP3, CCP110, CD1A, CDC25B, CDH1, CDK11B, CERCAM, CHMP2B, CHMP7, CLIC3, CNOT9, COL6A1, COX19, CRBN, CRELD1, CSRP1, CUL3, CXCL12, CXCL6, CXXC4, CYGB, DCTN1, DENND4A, DMAP1, DND1, DNM3, DOK4, DOLPP1, DST, DUSP7, DYRK2, ECT2L, EHF, ELL3, EPC1, FAM20C, FARP2, FGF18, FXR1, G3BP2, GABARAPL1, GAL, GAS2L3, GAS6, GATA1, GATAD2B, GBP2, GBP3, GCLC, GDF3, GGCX, GHSR, GIP, GIPR, GIT1, GJA1, GK, GLI3, GLP2R, GLRA3, GLS, GNAO1, GNG7, GOLGA2, GOLGA8H, GORAB, GORASP1, GP1BA, GP1BB, GP9, GPC1, GPLD1, GPM6B, GPR37L1, GRIA4, GTPBP4, GUCY1A1, H3-3A, HARBI1, HDAC2, HES5, HEY1, HIC1, HIC2, HIF1A, HNRNPAB, HOOK3, HOXC13, HRG, HSP90AB1, HSPA1A, IARS2, IFNB1, IFT56, IGF1, IL12B, IL18R1, IL1B, IL20, IL22, INS, INTU, IRF3, IRGM, ITGA1, ITGA8, ITGB1BP1, KAT6A, KBTBD8, KCNC1, KCNJ2, KIFBP, KPNA1, KRAS, KRT20, KRTAP10-2, KRTAP5-8, LACRT, LAT, LGALS3, LHPP, LIF, LRP2, LRP6, LRRC4, LRTM2, LTC4S, LYL1, MAP9, MATN1, MCF2, MDM4, MED1, MEN1, METTL16, METTL5, MGAT5, MNDA, MOB4, MORN2, MT3, MTSS1, MYC, MYCL, MYD88, MYH9, MYO6, NAA10, NAAA, NAPB, NBN, NCAPG2, NCKAP1L, NCOR2, NDEL1, NDUFB8, NGFR, NIBAN2, NIPAL3, NLRP2B, NOTCH1, NPPB, NPPC, NPR2, NPTN, NR0B2, NR1D1, NR5A2, OR10C1, OR10D3, OR2G2, OR4F17, OR4K3, OR52N5, OR52P1, OR56A5, OR8G1, OTUB1, P2RX7, P4HTM, PAFAH1B1, PBX1, PCSK7, PDE3A, PDE6C, PFKL, PIK3C2A, PJA2, PLA2G1B, PLD1, PLG, PLP2, PLS1, PML, PMM1, POLR2E, POU2AF1, PPCS, PPP1CA, PRKACA, PRKAG3, PRKCQ, PRKCZ, PRKN, PRKRA, PRPS2, PRPSAP1, PSG7, PSMD13, PSME1, PTEN, PTK2, PTPN11, PTPRZ1, PYCARD, RAB14, RAB44, RAD54L, RAG2, RANGAP1, RASSF5, RBM25, RCN3, RDX, RGCC, RHOQ, RIPK2, RNF31, RNF4, RNF6, ROCK2, ROR1, RPL3L, SDCBP2, SDF4, SELENON, SEMA6A, SERPINA11, SERPINE1, SERPINF1, SETD2, SGMS1, SGO2, SH2D1A, SHMT1, SIDT2, SIN3A, SLC25A32, SLC8A1, SLC8A2, SLPI, SMARCA5, SNAP29, SOD2, SORL1, SORT1, SOX10, SPAG8, SPHK2, SS18, SSH3, STAU1, STIMATE, STK3, STK36, STX18, SYT4, TARS1, TBC1D7, TCTN3, TERF2IP, TESPA1, TFDP1, TGFBR2, TJP2, TLR2, TM7SF2, TMBIM6, TMEM63A, TMPRSS3, TNF, TNFRSF11A, TNFSF10, TNNI1, TPM1, TPRKB, TRAPPC11, TRIM14, TRIP13, TRMT61A, TRPC1, TSSK2, TTYH2, TWSG1, TXNRD1, UBE2L3, UBE3A, UBE4A, UFM1, UGP2, UTP25, VAMP8, VAPB, VAV2, VEGFA, VPS36, WASHC2A, WFDC10B, WNT3A, WT1, XBP1, YARS2, YBX2, YLPM1, ZAP70, ZFX, ZNF20, ZNF346, ZNF385A, ZSCAN22

Column: mmc5.xlsx-h_all_v2022_1_Hs_symbols-Unnamed_498
Genes (369): AAR2, AARS2, ABCB4, ABCG2, ABL2, ACADM, ACAT1, ACOX1, ACTA1, ACTA2, ADAM17, ADAM33, AIFM1, ALKBH4, ALOX15, AMBRA1, AMIGO2, APBB1IP, APOBEC3G, AQP3, AQP5, ARHGAP17, ARID1A, ASAP1, ASCC1, ATP10A, ATP7A, B4GALT1, BAP1, BBC3, BBOF1, BCL11B, BCL2L1, BCL7A, BECN1, BEX3, BIN1, BLM, BLOC1S2, BMP7, BOLL, BORA, BRD7, BRSK1, BSN, C17orf58, C1QA, CACNG6, CADPS2, CALR, CAMTA2, CARTPT, CASP3, CBLC, CCDC61, CCNDBP1, CD1B, CD38, CDC42BPB, CDC42EP4, CDKL5, CEACAM1, CFAP20, CHAMP1, CHMP1A, CKAP4, CLASP2, CNNM4, COL3A1, COL6A2, COQ8A, CRBN, CUL2, CUL3, CUL5, CXCL8, CYB5R4, CYP4F12, CYRIB, DDR1, DDX46, DHX16, DIP2B, DLGAP5, DMAC2L, DNAH1, EEPD1, EIF3E, EPB41L5, ETAA1, EZR, F11R, FADD, FBXO44, FGF17, FGF19, FIGNL1, FOLR1, FTO, FURIN, FXYD1, GAPDH, GATA1, GATA2, GBP3, GBX1, GCH1, GCM2, GDAP1, GGTA1, GIP, GIPR, GJA1, GLA, GLUD1, GNAQ, GOLPH3L, GP1BB, GP2, GP5, GPI, GPLD1, GRID2, GRK5, GRM5, GUCY1B1, H3-3B, HARS2, HAS1, HDAC9, HDGFL2, HFE, HIF1A, HINFP, HLA-G, HNRNPC, HOXD1, HS3ST6, HSPA5, HSPD1, IFNGR2, IFT172, IL12RB1, IL15, IL18R1, IL21, INAVA, INCENP, INO80, INPP5K, IRF4, IRGM, ITGA2, ITIH6, KCNC2, KCNF1, KCNJ3, KCNK4, KEAP1, KISS1, KPNB1, KRT1, KRTAP10-5, LAT, LAX1, LEF1, LGALS12, LHCGR, LIMK1, LIN7C, LOXL1, LRP5, LRP6, MAG, MAGEH1, MAPK1, MAS1, MAVS, MCMBP, MCOLN1, MDFI, MDK, ME1, MED24, MEIS3, METTL3, MGMT, MKI67, MKKS, MMP12, MMP28, MOCS3, MOG, MOGS, MPO, MPV17L2, MRPL2, MSGN1, MSN, MTNR1B, MYCN, MYD88, MYMK, MYO1E, MYO7A, MYOZ2, MZT1, N4BP2, NAV3, NBN, NCK1, NCOR1, NDRG4, NDUFB9, NECTIN1, NECTIN3, NEO1, NEUROD2, NHLH1, NOC2L, NOG, NPC1, NPR1, NR4A3, NR5A1, NRDE2, NRP2, NRSN2, NSG1, NSMF, ODF2L, OR10A6, OR12D2, OR2C3, OR4K15, OR4N4, OR51G2, OR52N2, PAK3, PAM, PAN2, PARD6B, PCNA, PDE6B, PELO, PELP1, PER1, PFKM, PHPT1, PIAS4, PIEZO1, PIK3CA, PIP4K2C, PLA2G2A, PLA2G3, PLS3, PLXNA1, PMM2, POLR2F, POU3F1, PPARG, PPP2R3B, PRKACB, PRKCA, PRKCZ, PRKG1, PRMT1, PRMT2, PRPSAP1, PRPSAP2, PSG9, PSMD4, PSME2, PSMF1, PTGDS, PTPN12, RAP1A, RARA, RASL10B, RASSF3, RCC1L, RGN, RGS20, RHBDD2, RHOB, RHOG, RIN1, RNF25, ROBO1, ROR2, RPH3AL, RPL23, RPL27A, RPS2, S1PR2, SDF2L1, SEC22A, SELE, SEMA4A, SERPINF2, SETDB1, SFXN1, SH3GLB1, SIRT7, SLC2A10, SLC2A4, SLC4A10, SLC7A11, SLC8A1, SLC9A1, SLCO3A1, SLURP1, SNX33, SOAT2, SOS1, SOX11, SPAST, SPRED2, SPTBN2, SRR, STAC, STAT3, STK24, STK4, STXBP6, TAOK2, TCOF1, TEK, TF, TFDP2, TGFBR3, TIAM2, TLR4, TLR9, TM4SF1, TM6SF1, TMED9, TMEM107, TMEM11, TMEM119, TMEM216, TMSB4X, TNF, TNFRSF1A, TNFSF15, TNNI3, TRIL, TRIP12, TRPC3, TSC1, TUBG2, TYRO3, UBE3A, UBL4A, UBXN1, UCP1, UGDH, WNT10A, WNT5A, YBX1, YIPF3, YTHDF2, YWHAH, ZBTB16, ZFAND2A, ZFP36, ZIC2, ZNF777, ZW10

Column: mmc5.xlsx-h_all_v2022_1_Hs_symbols-Unnamed_499
Genes (364): ABCB10, ABCE1, ABCG4, ABHD17B, ACSS1, ACTB, ADAP2, ADCY9, AFDN, AKT1, AMHR2, ANKEF1, ANKRD1, AP3M1, APEX1, APOE, APRT, AQP11, AQP4, ARG1, ARHGEF10L, ASCL1, ASIC1, ASIC5, ASPNAT, ATF3, ATF4, ATG16L1, ATM, ATP1A1, ATP5F1C, ATP6V0D1, ATP7A, ATP8A2, ATP8B2, AURKA, B4GALT1, BAD, BAG4, BBC3, BBS1, BCL2L2, BMPR1A, BMPR1B, BUB3, C1QB, CA10, CACNG7, CALR, CAMK1D, CAMK2D, CCL3, CD109, CD2AP, CDC34, CDC42, CDC5L, CEP170B, CGNL1, CHID1, CHRNA9, CLEC4A, CLRN1, CTNNA3, CTPS2, CUL1, CXCL9, DCUN1D1, DDR1, DDR2, DISC1, DNAH1, DNAI1, DROSHA, DSCC1, DSN1, DUS2, DUSP22, DYRK3, DYSF, EIF4ENIF1, EOMES, EXOSC3, EXOSC9, F11R, FBXO7, FCHSD1, FGF16, FGF22, FIGLA, FLI1, FNIP1, FXYD4, FZD4, FZD5, G2E3, GAS2L3, GATA2, GATA3, GBX2, GCH1, GIT1, GJA1, GLUD2, GNAS, GP5, GP9, GPLD1, GPM6A, GPR37, GPX1, GRHL2, GSK3A, H4C9, HAS2, HBP1, HCAR1, HDAC1, HDAC3, HDAC4, HERC5, HES1, HES7, HEY2, HGF, HIPK2, HIVEP1, HMGB2, HNRNPD, HOXD3, HTR1B, HTRA2, IFNG, IFNL1, IFT74, IGBP1, IL13, IL21, IL36R, IL7R, ING2, IRAK1, IRF5, IRS2, ISLR2, ITCH, ITGAM, JPH3, KANSL3, KCNG1, KCNIP4, KCNJ4, KCNQ4, KLF4, KMT2E, KMT5C, KPNA3, KRT2, KRTAP10-8, LAMA3, LAMTOR3, LAT2, LEPROT, LIFR, LONP1, LRPAP1, LRSAM1, MAGEF1, MAP10, MAPK3, MARCKS, MBL2, MCM8, MCOLN3, MDK, MECP2, MED11, MEF2A, MEFV, MEIOSIN, MIA3, MIB1, MICALL1, MPL, MPST, MRPL4, MT3, MTBP, MTFR1, MTSS1, MUC1, MYF5, MYO7B, NAGPA, NDNF, NDUFAF2, NDUFB10, NEUROG3, NF1, NFKB2, NHERF1, NHERF4, NHLH2, NPHP3, NPHP4, NPM1, NPR2, NR2F2, NRCAM, NRP1, NRXN1, NSMF, NTNG2, NTRK1, NUP62, NUPR1, OAS1, OR10A3, OR10A4, OR11A1, OR4X1, OR51E2, OR52E6, OR5V1, OR8J3, PAK1, PAPPA, PARM1, PARP14, PARS2, PATL1, PDGFB, PDPK1, PEG3, PELI1, PF4, PFN2, PIK3C2A, PIK3R1, PJA2, PLA2G15, PLA2G3, PLAA, PLCG2, PLP1, PML, POLR2I, PRKAA1, PRKCA, PRPSAP2, PSMB10, PSMB4, PTEN, PTGIS, PTK2, PTPN13, PTPRK, PXDN, PYCARD, RAB29, RAB8A, RAC1, RANGRF, RAP2C, RARA, RASA1, RCC2, RCVRN, RHOBTB1, RHOH, RIGI, RINT1, ROBO2, RORA, RPL23, RPS6KA6, RPTOR, RPUSD4, RSL1D1, SELP, SEPTIN7, SERPINA5, SFMBT1, SFRP1, SFTPA1, SFXN3, SFXN5, SGPP1, SHISA7, SHLD2, SIDT2, SIPA1L1, SKIC8, SLAMF1, SLC12A6, SLC1A1, SLC45A4, SLC8A3, SLIT2, SNCA, SNRNP70, SNX4, SNX5, SOX15, SPACDR, SPC25, SPG7, SPINK6, SPIRE2, SQSTM1, SRC, ST6GAL1, STAT5A, STIM1, STING1, STRN, STRN4, STXBP5L, SUPT7L, TACO1, TAPBP, TBC1D20, TDP1, TEAD1, TECR, TENM4, TERF2IP, TET2, TFAP2B, TGFBR3, TIMM13, TKT, TMF1, TNF, TNFRSF1B, TNNT2, TPI1, TRAF4, TRAT1, TRIM33, TSC2, TSPOAP1, TTC5, UBAP1, UBB, UCP1, UCP2, USP7, USP8, UTS2R, VPS41, VPS4A, WDR35, WNT11, XIAP, YEATS4, YPEL5, ZDHHC2, ZFP36, ZFYVE1, ZNF143, ZNF396, ZNF451, ZNF703

Column: mmc5.xlsx-h_all_v2022_1_Hs_symbols-Unnamed_500
Genes (365): ABCB1, ABCB9, ABCC1, ABCG2, ABHD6, ACACA, ACAD9, ACOT13, ACOXL, ACP5, ACR, ADAM12, ADCK1, AJAP1, AJUBA, AKAP13, AMT, ANG, ANKRD53, ANXA4, APOE, AQP5, ARG2, ARRB2, ARSB, ATP10D, ATP1B2, ATP2C1, ATP5MF, ATP5PO, ATP6V0D1, ATP6V1F, ATP7A, AURKB, AXIN2, BAIAP3, BCCIP, BCL2, BCR, BMPR2, BRSK1, BTC, C1QC, CACNA1S, CACNG5, CACNG8, CALM1, CALY, CAPN2, CARD9, CASP3, CASS4, CC2D2A, CCL11, CCN6, CCNF, CD1C, CD274, CD28, CD38, CD53, CD68, CDC42, CDKL5, CDT1, CELA1, CEMIP, CEP290, CHAMP1, CHP2, CHRNA6, CISD1, CKAP5, CKLF, CMKLR2, CNOT12, COPG2, COX8C, CTLA4, CTNND1, CTSA, CUL3, CXCR4, CYB5R1, CYFIP2, DBNL, DCAKD, DENND10, DENND2A, DGAT2, DHH, DHRS7B, DHX58, DISC1, DNAI1, DRG1, E2F4, EED, EEF2K, EIF2AK1, EIF2AK4, ELP5, ERRFI1, FBH1, FHOD1, FOXP3, FXN, GAL, GAS6, GATA3, GATA4, GFI1B, GFRA4, GGTLC3, GHITM, GHRHR, GIPR, GJB2, GJD2, GK2, GLB1, GLRX2, GNAT1, GNG3, GP6, GP9, GPC3, GPM6A, GPR15, GPX4, GRB2, GSK3B, HCN3, HDAC4, HES1, HIGD1A, HIVEP2, HMGA2, HMGCR, HNRNPK, HOXD4, HSF1, HSPB1, HTR2A, IFNL2, IFNW1, IGF1R, IGF2R, IL13RA2, IL18R1, IL33, INHBA, INTS1, IPO5, IRAG2, IRF1, IRF6, ITGB1, ITM2C, KCNE1, KCNE2, KCNH1, KCNJ5, KIF1A, KIRREL1, KL, KLF11, KRT3, KRTAP10-3, LAMA1, LAMB1, LAT, LHX2, LHX3, LHX6, LLGL1, LMAN1L, LOC102723407, LRAT, LRPAP1, MAD1L1, MAP2K6, MAP3K1, MAPK1, MARCHF4, MDK, MDM2, MED24, MEF2C, MIGA2, MIIP, MLF1, MMP9, MPI, MRPL39, MRPS35, MRPS7, MTM1, MUTYH, MYF6, MYO18A, MYO9A, NAF1, NAP1L1, NBN, NCOR1, NDUFC1, NEU3, NEUROD1, NF2, NME8, NOD2, NOTCH1, NOTO, NPY5R, NR3C1, NRXN2, NSD2, NTRK2, NTSR1, NYAP2, OAS2, OR10D3, OR2B2, OR2J3, OR4P4, OR52E8, OR8J2, PAIP2, PAK1, PAX2, PAX8, PCDHGA12, PCGF2, PCLO, PDGFRB, PELO, PER1, PF4V1, PHF8, PIK3R2, PIP4K2A, PIP5K1C, PLD1, PLEKHG3, PLTP, PLXNB2, POFUT1, POLR2J, PPARG, PPP1R14B, PPP1R15B, PRKCA, PRKCD, PRKD2, PROM1, PSEN1, PSMF1, PTCH1, PXN, PYCARD, RAB17, RAB29, RAB33B, RARA, RASA2, RASIP1, RBM19, RBP4, RC3H2, RCC1L, RCN3, REEP1, RETSAT, RHOC, RIPK2, RIT2, RLIM, RLN2, RNF126, RP1, RPA1, SAXO2, SEPTIN4, SERPIND1, SERPINE2, SESTD1, SHISA9, SHPK, SLC15A3, SLC25A28, SLC2A4RG, SLC39A13, SLC39A7, SLC4A10, SLC4A5, SLC9A1, SLIT1, SLIT2, SLITRK2, SMAD1, SNRPC, SOCS7, SORD, SP3, SPO11, SPOCK1, SRCIN1, SRD5A1, SRGAP3, SS18L1, ST3GAL1, ST8SIA4, STAT5B, STAU2, STING1, STK3, STX18, STX3, STXBP3, SVIP, TBK1, TERT, TFR2, TFRC, TH, THRAP3, TICAM2, TIMM10, TLL2, TLR3, TMEM108, TMEM115, TNF, TNFAIP6, TNKS2, TOP2A, TPM1, TRAPPC12, TREM2, TTF2, TTN, UBE2B, UBE2D4, UBE2J1, UBE2S, UBL5, UCP3, ULK2, USP15, USP31, VASP, VDR, VILL, WDR1, WIPI1, WNK1, WRN, XAB2, YBX2, YEATS2, YWHAB, ZBTB38, ZDHHC2, ZFAND6

Column: mmc5.xlsx-h_all_v2022_1_Hs_symbols-Unnamed_501
Genes (356): ABCA6, ABCC8, ADAMTS1, ADIPOQ, AGRN, ALKBH1, ALKBH5, ALOX5, ANGPT1, ANKRD1, ANXA3, AQP11, AQP6, ARC, ARHGEF3, ARNT2, ASNS, ATM, ATP1A2, ATP2B1, ATP2B4, ATP5MJ, ATP6V1B1, ATRNL1, AUTS2, BAG5, BCAS3, BCL2, BHMT2, BIRC2, BMERB1, BMP4, BPIFA1, BRD7, C2CD5, C5AR2, CAB39, CACNA2D3, CACNG4, CALM1, CAPN3, CAPRIN1, CARHSP1, CARM1, CBLN3, CCL17, CCL3L3, CD19, CD200, CD36, CD84, CDC45, CDH1, CDK16, CDK5R2, CDK5RAP3, CEACAM6, CELA2A, CEP170B, CHMP3, CHRFAM7A, CIC, CLDN18, CLIP3, CNEP1R1, CNOT9, CNTNAP2, COL27A1, COQ2, CRBN, CRLF2, CTAGE6, CTNNA3, CYP4A22, DBF4B, DBNL, DDX39B, DENND6A, DEPDC5, DET1, DGKD, DLL4, DPEP3, DPF3, DYRK2, EBI3, EBPL, EMC6, ENC1, EXOSC9, FAM20A, FASTKD4, FBXL22, FBXO9, FOXI3, FOXO4, FOXP1, FSHR, FUZ, FXR1, FZD5, FZD9, G3BP2, G6PD, GALNT1, GAS1, GATA6, GHSR, GJA1, GLRX, GLS2, GLUL, GMNN, GNAT2, GNPTAB, GPATCH11, GPM6A, GRHL1, GRIA4, GSK3B, H2BC8, H3-3B, HAUS6, HELLS, HMGCS2, HMOX1, HNRNPL, HOXD8, HSP90AA1, HSPA1A, HTR3A, ICOS, IER3IP1, IFI27, IFNL3, IFT80, IGF1, IGF2, IL1A, IL26, IL3, IL36RN, INPP5J, INS, INTS6, INTU, IRF2BP2, IRF3, IRF7, ITGB2, ITM2C, KCNAB3, KCNJ6, KCNK4, KCTD21, KIF2B, KRT13, KRT4, KRTAP12-3, LAMB3, LAPTM4B, LDB1, LHX2, LMO7, LMX1A, LPCAT1, LRP8, LRRTM2, LTA4H, LTF, MAP1B, MAP2K4, MAP3K4, MAPK7, MARCHF2, MDM4, MED12, MEFV, MEP1A, MPP1, MRTO4, MSH2, MTMR4, MTMR9, MYC, MYD88, MYH9, MYO9B, MYOCD, MYPN, NBEA, NCK2, NDUFC2, NECAB3, NEDD9, NELFE, NFATC1, NGDN, NGRN, NKAP, NKX2-2, NKX2-8, NKX3-2, NPEPPS, NPTN, NPW, NR1H4, NR6A1, NRG1, NSFL1C, NTF3, NUDT21, NUP62, OAS3, OPN1MW, OR12D3, OR2J1, OR4C15, OR52E4, OR5D13, OTOF, OTUD6B, OVOL2, P2RX7, PAK2, PAK5, PAN2, PARG, PAX6, PCSK1, PHB1, PHGDH, PIGR, PINX1, PIP4K2A, PITPNA, POLE4, POLR2D, POLR2K, POLR3B, PPP1R9B, PRRX1, PSKH1, PSMB2, PTEN, PTGS1, PTGS2, PTN, PTPN1, PTTG1, RAB11B, RAB1A, RAB8A, RAPGEF2, RB1CC1, RBBP6, RBM4, RELB, RGS11, RHOJ, RND3, RNF150, RNF6, RNH1, RPA2, RPL3, RPS19, RPS23, RREB1, RUVBL1, SCRIB, SEMA3E, SERPINA1, SERPINE2, SETMAR, SGK3, SH2B1, SHANK1, SLC17A7, SLC25A31, SLC26A5, SLC2A8, SLC38A2, SLC4A1, SLC9A2, SLCO1C1, SLCO4A1, SLCO4C1, SLF2, SLIT3, SMAD2, SMARCA2, SMDT1, SOX9, SPHK2, SPINT1, SPTA1, SRF, ST3GAL2, STAT6, STK11, STK39, STK4, STX4, SULF2, SUMO1, TAGLN3, TANK, TBC1D10B, TBK1, TEX15, TFPI2, TFRC, TGFB1, THEMIS, THRA, TLR9, TMEM126B, TMF1, TNFAIP8, TNFRSF1A, TNR, TOLLIP, TP53, TPBG, TPCN1, TPCN2, TRAF6, TREM2, TRIM27, TRIM49, TSC1, TTC7A, TTYH1, TUBA1A, TUBGCP4, TWIST1, UGCG, USP5, UVRAG, VEGFC, VIM, VKORC1, VPS54, WASF1, WDFY1, WDR62, WNT4, WNT5A, WNT5B, XDH, YBX2, YY1, ZBTB11, ZBTB48, ZBTB7B

Column: mmc5.xlsx-h_all_v2022_1_Hs_symbols-Unnamed_502
Genes (359): ABCA5, ABHD6, ABI1, ACOT11, ACP4, ACTB, ACTG2, ACVR1, AFF3, AHNAK, ALG11, ALS2, ANAPC2, AP1AR, APOL2, AQP7, AQP8, AR, ARFIP1, ARMC9, ASB1, ATP1A3, ATP2C1, ATP5F1D, ATP6V0D1, ATP6V1G2, ATP7B, AUTS2, B3GNT4, BAD, BAG2, BAG4, BAP1, BARX2, BBC3, BCL3, BIRC3, BIRC6, BMPR2, BORCS8, BPGM, BRAF, BRCA1, BRD7, BTC, C3AR1, CACNA2D2, CALB1, CALM1, CARD11, CARD9, CARS2, CASP1, CAT, CCK, CD200R1, CD274, CDH24, CDK1, CDK5R1, CELA2B, CENPT, CEP126, CHFR, CHMP4C, CHRNA6, CLIP3, CLTC, CNIH2, CNTNAP2, CPSF3, CRNN, CSF2, CXCR5, CYP26C1, CYP2W1, DDX54, DEDD2, DENND4B, DHDDS, DHH, DHRS3, DIRAS2, DKKL1, DNAJB1, DOCK4, DPF1, EDA, EDRF1, EHD4, ELOVL1, ELP1, ERRFI1, ETAA1, EVX2, F11R, FAM110A, FBXO8, GALNT2, GAS2, GATA4, GEM, GFER, GHRL, GIP, GJA1, GJA3, GLUD1, GM2A, GNAZ, GON4L, GPCPD1, GPR17, GPR27, GPR3, GPS2, GRID2, GRIK3, GRM2, GTPBP1, H2AZ1, H2BC12L, H2BC13, HCRTR2, HDGFL3, HECW2, HEYL, HID1, HLF, HMGN5, HNRNPM, HNRNPU, HOXD9, HPS4, HSPA1B, HTR5A, IFNL1, IGFBP3, IL15, IL1B, IL21R, INO80B, INSM1, IRF4, ITGB3, KANSL1, KCNH2, KCNJ8, KDM4A, KLHL22, KLK5, KRT5, KRTAP12-4, LAPTM5, LARP7, LCMT1, LEP, LMAN2, LRRC4B, LRRK1, LRTM2, LTF, LY6E, M6PR, MAFB, MAGI2, MAP2K1, MAP2K5, MAP3K21, MAP3K5, MAPKAPK2, MAPKAPK5, MAPT, MBL2, MED13, MEF2C, MEP1B, MET, MGARP, MKRN1, MMRN2, MMS22L, MN1, MRS2, MYB, MYO10, MYO9B, NAIP, NCK1, NCKAP1L, NDE1, NDUFA12, NDUFS1, NEDD9, NEFL, NETO1, NEURL1B, NFATC2, NHERF1, NKX6-1, NLGN3, NR4A1, NSG1, NT5E, NTN1, NTRK1, NUP62CL, ONECUT1, OPN1MW, OR2B3, OR52E5, OR5D16, PACSIN1, PAIP2, PAK3, PCDH12, PCNA, PDCD4, PDGFD, PDZD11, PELP1, PER2, PHLDB2, PIK3C2A, PIK3CD, PIP, PKLR, PLA2G5, PLAGL1, PLIN5, PLPP3, POLR2G, POLR2L, PPP5C, PRELID1, PRKAG1, PRKCE, PRKD3, PROK2, PSG9, PSMB6, PTGDS, PTGS2, PTPN2, PTPRO, PYDC1, RAB15, RAB22A, RAB3A, RABGAP1, RAD18, RBM3, RBM8A, RGS2, RGS9, RHOA, RHOG, RILP, RNF31, ROBO2, RPL26, RPL3L, RTP3, RYK, S100A8, SCN3B, SCYL3, SDCBP2, SELL, SEMA7A, SEPSECS, SERPINE2, SESN2, SETDB1, SFPQ, SIAH3, SINHCAF, SLC1A7, SLC24A1, SLC25A18, SLC39A14, SLC4A10, SLC4A7, SLC5A3, SLC9A3, SLCO3A1, SLCO4A1, SLITRK5, SMAD1, SMAD3, SMARCA4, SMARCA5, SMPD1, SMPDL3B, SNRPD1, SOST, SPMAP2, SPTBN1, SSB, SSH1, ST3GAL3, STAP1, STK11, SYAP1, SYN1, SYT1, TACO1, TAFA3, TEAD1, TEDC1, TESC, TEX12, TFIP11, TGFB2, TGM2, THAP7, TICAM2, TIMM9, TINF2, TLN1, TMEM259, TMOD3, TMPRSS5, TNFRSF1A, TNFRSF1B, TNFRSF21, TNN, TOR1B, TP53, TP53BP2, TRAPPC3, TRIM17, TSC2, TUBA1C, TUBAL3, TWSG1, UBAP1, UCN, UGDH, UGGT1, UPF1, USF1, VAMP2, VCP, VNN1, VPS28, VPS4A, VPS4B, VTN, WDR43, WEE2, WNT2, XBP1, XRN1, YBX3, ZFY, ZMYND10, ZNF580, ZSWIM5

Column: mmc5.xlsx-h_all_v2022_1_Hs_symbols-Unnamed_503
Genes (362): ABHD12, ABR, ACTL6A, ACTL6B, ACVRL1, ADIPOQ, ADRB2, AFF4, AGO1, AIMP1, AKR1D1, ALOX12, ALPK1, ANG, ANGPT1, ANKRD2, APC, APH1A, APLN, APOA1, APOH, APPL1, AQP9, ARFIP1, ARHGAP11B, ARHGAP44, ARIH1, ARMC5, ASB4, ATAD3B, ATF4, ATM, ATP12A, ATP6V0A1, ATR, AZGP1, BABAM2, BAG3, BCAS3, BCL10, BCL11A, BCL3, BCL6, BCL7C, BDNF, BFAR, BIRC7, BMP7, BSND, BTC, BYSL, CALM2, CAMK1G, CAPRIN2, CARNS1, CASP3, CASP8AP2, CBR4, CCDC57, CCN1, CCNJ, CCNK, CD19, CD1D, CD274, CD46, CDC42BPG, CDH22, CDK16, CDON, CELA3A, CHAF1B, CHMP2A, CIDEB, CLEC3B, COG3, CRBN, DISC1, DKK4, DNAI2, DOK5, DPYSL5, DUS2, DYNAP, DYNLRB2, EBF3, EEF2K, EGF, EIF2AK1, ELOVL7, ENTPD4, EPG5, EPHA10, EPM2AIP1, EVI5, EZR, F10, FBXL22, FBXO4, FCHSD2, FKBP10, FMN1, FOS, FOXA1, FOXP3, FRMD7, FTMT, GALNT3, GAS6, GATA6, GCLC, GFER, GGT1, GJA1, GJA4, GJB2, GJB3, GLB1L, GLUL, GNA12, GNB1, GPIHBP1, GPR18, GRM5, GRN, H2BC15, H3C1, HACE1, HDAC1, HECA, HFE, HM13, HMGA1, HMGA2, HOXA2, HOXD10, HPGDS, HSPA5, HSPA9, IFT25, IGF1R, IL15RA, IL22RA2, IL6, IL7R, INAVA, INSR, IRF5, ISL1, IST1, ITK, JPH3, KCNJ1, KCNJ8, KCNJ9, KCNK9, KDM6A, KIF17, KITLG, KLHL4, KMT5B, KRT17, KRT20, KRT6A, KRTAP10-12, LAX1, LEF1, LEPR, LIN52, LPIN1, LPL, LRRC47, LRRC4C, LY6H, LYZ, MAG, MAPKAPK5, MB, MEF2D, MELTF, MFSD2A, MGST2, MIS12, MKRN2, MNAT1, MOXD1, MRPS21, MTHFD2L, MTOR, MTREX, MTX3, MYD88, MYO19, MYOC, MYOD1, NBR1, NDUFS4, NECAB2, NEK2, NF1, NFATC3, NKAP, NME8, NNAT, NOX1, NR1D1, NR1H2, NSMCE3, NT5C1B, NTRK2, NTRK3, NUDT4B, OPRD1, OR12D2, OR2W1, OR4A5, OR52P1, OR56A3, OR5W2, OSM, OVOL2, PARD6A, PARVB, PAWR, PCNA, PCSK5, PDCD4, PDIA3, PECAM1, PGBD5, PGRMC2, PIH1D1, PIK3C3, PIK3CG, PIK3R4, PKD1, PKD2L1, PKM, PLCG2, PLIN5, PLPP3, POC1B, POLR2M, POLR3E, POLRMT, PON1, PPIA, PPM1D, PPP1R15A, PPP1R16B, PPP1R3D, PPT1, PRKX, PSENEN, PSMD6, PSRC1, PTAFR, PTGIR, PTGS2, PTK2, PYGO1, RAB1B, RAB5IF, RAC1, RAD18, RBM4, RBM4B, RGS4, RIPOR1, RNF185, ROCK1, ROCK2, RPL4, RPS11, RPS6KA2, S100A9, SAR1B, SAXO2, SCIN, SEC22A, SELP, SEMA3F, SEMA5B, SENP6, SERINC1, SETMAR, SH3KBP1, SHC1, SHISA7, SHMT1, SHPK, SIGLEC1, SLC15A3, SLC24A3, SLC25A31, SLC35A2, SLC37A1, SLC4A8, SLC9A5, SLCO1B3, SLCO3A1, SLIT1, SMAD4, SMARCB1, SNX6, SNX7, SOX18, SPDYA, SQSTM1, SRC, SRF, ST3GAL4, STAT3, STMN1, STMND1, SV2A, SYAP1, SYK, SYT4, TAF11L2, TAF4B, TAS1R3, TCIM, TH, THBD, THRAP3, THSD4, THY1, TIAM2, TIMM8B, TMBIM6, TMEM38A, TOR2A, TP73, TRAT1, TREM2, TRH, TRIP6, TSC1, TTBK1, TXN, UHRF1, ULK2, URM1, USO1, UTP3, VANGL1, VAPB, VPS13C, VPS41, WASL, WDPCP, WNK3, WNT1, WNT3, XRCC5, YBX3, ZC3H8, ZDBF2, ZFP36L1, ZNF35, ZNF860

Column: mmc5.xlsx-h_all_v2022_1_Hs_symbols-Unnamed_504
Genes (363): ABCC6, ACO1, ACTB, ACTN3, ACTN4, ACVR2B, ADAM17, ADIPOR2, AIP, ALOX15, ALOX5, ANKRD1, ANKS1B, APAF1, APP, ARHGAP12, ARL3, ARRB2, ARSA, ASH1L, ATP2B4, ATP2C1, ATP6AP1, ATP6V1D, ATR, BCL7B, BLNK, BMP10, BPIFA1, BRCA1, BRCA2, BRS3, BTBD8, CAMSAP3, CARMIL1, CASP2, CD36, CDH23, CDK16, CDK8, CEACAM6, CELA3B, CEP63, CFAP43, CHMP1A, CHMP2A, CLDN25, CLEC4A, CLIC6, CLIP2, CLK4, CLOCK, CLTRN, CNOT6, CNOT8, COL11A2, COQ2, CRTC2, CTNNBL1, CXCL8, CXCR1, CYP4F2, DCHS1, DCPS, DKK3, DNM3, DPM2, DUS2, DYNLRB1, EGFL6, EIF2A, ENDOU, EPC2, ERC2, ESYT3, FBH1, FEM1C, FETUB, FGF20, FILIP1, FKBP8, FOSL2, FOXN1, FOXP1, FOXP3, GALNT1, GATA1, GATA2, GCHFR, GCM2, GFI1, GFUS, GJA5, GJB1, GLUD1, GNAI2, GNB2, GNG12, GNPNAT1, GNS, GP5, GPM6B, GPR17, GPR171, GPR19, GRIK5, GRP, GRXCR2, GSK3A, GSN, GSPT2, H2BC14, H3C4, HDAC2, HGF, HHEX, HID1, HIP1R, HOOK1, HOXA7, HOXD11, HRG, HSPA8, HSPB1, ICAM2, ICOS, IFI27, IGF2, IL31RA, ING4, INPP5E, IQSEC1, IRF7, ITGB1, JAK2, JCHAIN, KANSL1, KCNJ10, KCNJ2, KIF17, KIF1A, KIF20B, KLC2, KLF5, KLHL20, KRT16, KRT6B, LAMP3, LCP1, LFNG, LGALS3, LMNB2, LRP2, LRRC32, LRRC49, LRRTM4, LSM5, LTAP1, LYN, MAP1B, MASTL, MC1R, MEFV, MEIOC, MEIS1, METTL3, MGAT1, MIB1, MICB, MIEF1, MIF, MKLN1, MNT, MPC1L, MRPS2, MS4A1, MTMR3, MUL1, MYCBP, MYOG, NCK1, NCOA5, NDEL1, NDN, NDUFS2, NEDD4, NEUROD2, NF1, NFATC1, NFATC4, NHEJ1, NODAL, NPAS4, NR1D1, NR4A1, NTRK3, NUB1, NUP62, OAZ3, OBI1, OPN1SW, OR12D1, OR12D2, OR1A1, OR4A16, OR51G2, OR56A5, OR8H2, OSBP, OXTR, PAGR1, PANK2, PARP16, PCK1, PCNT, PCSK5, PDSS2, PENK, PGAM4, PGAP2, PICK1, PIK3CD, PKD1, PKD2, PLA2G1B, PLA2G2A, PLAA, PLEC, PLK1, PLXNB1, PPARG, PPFIA2, PPOX, PPP1R1A, PPP1R3B, PPP1R9B, PPP2R3C, PRKAA2, PRKAR1A, PRKCE, PRKRA, PRLR, PROZ, PRTFDC1, PTCD1, PTEN, PTGES, RAB1A, RAB29, RABEP1, RAC2, RAF1, RASAL3, RASD2, RB1CC1, RBMY1A1, RBPJ, RCHY1, RCOR1, RHOF, RHOT2, RNF146, RNF169, ROBO1, RORA, RPL13A, RPL5, RPS6KA2, RPTOR, RRM1, RSPO1, RUVBL1, S100A12, S100A9, S1PR1, SAMD4B, SASH3, SCNN1D, SEMA4A, SEPTIN7, SFPQ, SH3GLB1, SHISA9, SHMT2, SHTN1, SLC10A1, SLC12A2, SLC12A5, SLC25A37, SLC25A40, SLC27A1, SLC38A1, SLC40A1, SLCO1B3, SMAD5, SMARCC1, SMC1A, SMPD3, SNAP25, SNX5, SPMAP2, SRCIN1, STAT1, STK36, STMN3, SYK, SYT15, SYTL2, TACR1, TBC1D24, TBC1D5, TERT, THOC1, THOC5, THRA, TK1, TLR4, TMEM108, TMEM120A, TMEM203, TMEM231, TNC, TNF, TNFRSF9, TNNI3, TOMM7, TPD52L1, TPSG1, TRAT1, TREM1, TRIM49B, TRPC5, TRPM2, TSC2, TTC5, TTLL3, TYW1B, UGCG, UIMC1, UNK, UROS, USB1, UTY, VAT1L, VIP, VPS9D1, WAC, WDR1, WDR48, WNT10B, WNT2, WNT3A, WNT4, WNT5A, XCR1, XRN1, XYLB, YES1, YTHDF2, ZDHHC11B, ZFP36L2, ZNF879, ZSCAN21
